Paper: PMC8385294
Source: Rummagene, which extracts columns of genes from supplementary tables. Genes are given as human symbols even where the study used another organism, and not in the table's order.

Column: mmc6.xlsx-Supp_Table_S5_SRM_peptides_list-Protein_Gene
Caption: neurotypical lines, SRM confirmed that these targets are modulated by UBE3A levels (Figure 2E, **Table S5**)  Table S5. Selective reaction monitoring analysis, related to Figure 2
Genes (16): UCHL5 ACTB TCAF2 CRYZ PEG10 HERC2 PPID COMT UBE3A DST NDUFA9 CCDC88A MCF2L NDUFA10 TCAF1 TXNRD2

Column: mmc6.xlsx-Fig_1D_peptide_intensity-Protein_Gene
Caption: neurotypical lines, SRM confirmed that these targets are modulated by UBE3A levels (Figure 2E, **Table S5**)  Table S5. Selective reaction monitoring analysis, related to Figure 2
Genes (6): NDUFA9 CRYZ COMT UBE3A TXNRD2 NDUFA10

Column: mmc7.xlsx-Statistical_analysis_in_AS-Gene_names
Caption: 1 and Ab 2, 13 of which were tightly co-regulated with PEG10 (Figure 4A; **Table S6**)  Table S6. PEG10 IP-MS data, related to Figure 4
Genes (1258): SLC39A10 TACC2 PRDX1 CASKIN2 RPL6 XRCC1 SSR1 SRGAP1 EIF4B CACNB1 VAPB DNAJC6 RPL24 TENM3 ELAVL1 BCR TOR1AIP1 MTMR1 MGST3 EZR UBA1 RTCB FXR1 PITPNM1 TANC2 THSD7A PRPF40A MRPL14 ALKBH5 CDC42BPB CACNB3 SNRPD2 SOS1 TRIM33 MED12 TRIM28 HNRNPA2B1 MLLT1 PSD LIMA1 CNOT1 PRRC2B EEA1 STT3B CSNK1D PRRC2C UPF2 MTA1 SCCPDH CBL PRPF4 PLCB3 PNN RPL38 GRK5 CUL1 UBR4 CACNB2 PSMD3 RRBP1 CAPZA1 ARID1B EIF3F BUB3 TRIO TAOK2 DDX46 NF1 WASL PLEKHO1 NDUFS1 TOMM70 RPL22 PSMC2 BOD1L1 MTIF3 IGF2BP3 PPP1R10 EPB41L3 KIF5A SEC62 SLC1A3 GAPDH SUCLG1 PSD3 WDR5 BTBD8 TMCC1 SH3PXD2B TMEM35A VGF HUWE1 HNRNPUL2 PHF21A DYNC1H1 WDR82 PRRC2A MAGED4 SF3A1 PARP1 HS2ST1 MMAB PPIP5K2 HSPA4 NEO1 CAPRIN1 AGAP2 DDOST MTA2 CDC16 RARS1 PRKDC DCLK2 POP1 EIF4E ITFG1 TSLIG3B ACTR1A MAPK3 VASH1 NAA15 STAU2 ASAP1 GTF2F2 FARSA USP11 BSN MAGED2 RPS14 SPTBN1 CENPV COPA ASCC3 DDX21 RPL13 AFF4 DDB1 SYN1 SMOC1 ANKRD17 PTPN23 LSM3 TXLNA DVL2 PTBP1 PRCC FBXO44 GBF1 HP1BP3 NELFA MCM3AP EDC3 SRPRB TCAF1 PPP2R2A ATXN10 CAPN5 CHD4 NYAP2 SND1 DHX9 TUBB LMF2 MINK1 CCT7 RND3 NMT1 TERF2IP TBL2 SRP19 EXOSC4 AGK DPYSL4 MTSS2 MAP9 RPS27 RPL31 PPP1R18 PBDC1 SHOC2 BRD4 RBM26 TENM4 CCAR2 PREX1 SSB AGO1 PALLD ACTL6A SMARCC1 SETDB1 DCTN2 NDUFS2 LSG1 EIF2A EIF3K RPL27A KTN1 PDS5B SEC16A TOMM20 RPS2 YWHAZ SPATS2L THOC1 NCBP3 CTNND2 HADHB DST CC2D1A RBBP5 PRMT1 MRPS31 MAP4K4 PLEKHA6 DYNC1I2 PEX11B MED23 TRIM24 LARP1 RPSA PFKP COL8A1 SLC25A5 TECR PPP1R9B AGO2 NFXL1 CNOT12 CLASP1 MAP4K3 MORF4L1 FNDC3A MTDH NHERF2 AKAP13 PSMD4 DDX51 CRACD ARVCF RAVER1 PCDHGB4 RACK1 PAF1 MICALL2 INA INTS12 DIAPH1 PPFIA3 SNRPA HDGFL3 TRIP12 EIF3M RPN1 SNRPD3 PTPN12 PRPF31 SRP72 DHX15 OCRL INTS1 NOTCH3 SART1 ATP1A1 POLR3A CPXM1 KIF3A MAP2 EFTUD2 HDAC6 PPP1R12B DGKQ VTA1 MED1 SRP54 YLPM1 RAPGEF2 KDM3B MTMR2 LEMD2 CANX TRIM56 ZNF609 PCBP1 RPS9 OLA1 MRE11 SRGAP3 FEN1 EIF3H RPS6 C11orf68 ASCC1 RPS24 GIT1 NACA THYN1 IFT54 SYT1 CAPZB ZNF207 TCERG1 PEG10 MYO1B DDX17 MATR3 CC2D1B VDAC2 SRSF11 ILF2 EIF3G YWHAE LSM6 TEX2 RALBP1 HMGB2 CCT4 CCDC50 MAGED1 TNIK DHX38 KIF13B TOP2B TP53BP2 DDX1 SMARCA1 ABR ARHGEF1 DLGAP4 MYO6 WDR48 ITPKB HNRNPL FRMD4A APEX1 MPRIP DHCR7 RBM25 PDE4D SNX29 GLG1 CAVIN1 SBF2 HDGF FUS H1-5 CMTR1 EML4 SPTAN1 YWHAG NARS1 LSM4 RB1 PLD3 PRDX2 KHDRBS1 XRCC6 SRCIN1 ZC3H7B STRN NUCKS1 SUPT16H RPL8 AHNAK USP39 SYNPO REEP1 GLIPR2 SDAD1 TUB YBX1 CDC73 GRAMD1A CHAMP1 EPB41L1 ROBO2 MED14 BUD31 EPRS1 RPS8 ERCC5 DSP PPP2R1A SRPK2 MAST1 TRIM2 GNL1 IFT81 ARHGAP17 EIF3E BSCL2 RPS21 NUP153 SF3B3 WDR44 DMD ATP5PO WAC PHLPP1 NEMF RPL13A AGAP3 VARS1 PKN2 PLCL2 NAP1L1 EXD2 RAB11FIP2 NCKAP1 SNRNP200 TFPI2 RBBP4 USP19 PHB1 NOP56 MYEF2 DNMT1 ADAM10 YY1 NSDHL CPSF6 TRIR MAPRE1 HNRNPH1 RBM42 TANC1 TRIP10 SUPT5H MAP1A LSM2 SLC4A2 GOLGA3 FHOD3 MAPK8IP3 CRIP2 AP3D1 PHF6 RPL27 TAOK1 GSK3B INF2 MAP6 PDE3A LBR NUMB HTATSF1 AP2S1 ARHGEF6 TRIP6 CLIP2 RPL19 CAPN1 SRSF1 SYNJ1 LRPAP1 HNRNPAB HADHA HNRNPH2 SF3B2 NAP1L4 CYTH2 GTF2E1 GTF3C2 EIF3A THOC2 TRIM21 UQCRQ HIP1R CCDC124 SLC4A7 FLOT1 TOP1 MED17 INTS6 NMT2 ASCC2 HDAC2 HSP90B1 YWHAH DHX16 ARHGEF7 MYCBP2 EPS8 LETM1 NELFE ABL1 ADD3 EIF4G3 MED16 EEF1G PAK3 MAST4 TRIM46 TUBGCP2 SELENOH RPS15A RAPH1 EHMT2 DR1 ARHGAP21 STAU1 MID1 EIF3L ZNF148 KIF5C FKBP3 IK WDR37 CLIP3 ABLIM1 EEF1D SRP9 AP1B1 MED4 PLEKHA5 CAPNS1 EPB41L5 POLR3E RPS6KA4 CORO2B TEX10 CCAR1 HSPA1L EIF2B5 SMCHD1 KIDINS220 IGF2BP1 MTREX MCM5 ABCF1 PRPF8 SCD5 ANKHD1 STIM1 ENGASE YME1L1 LGALS3BP GNAZ WBP11 MYO18A HK1 MARK3 GABBR1 EIF5B CCT6A SASH1 SLC4A8 RPL9 TPR IFT74 TCP1 R3HCC1 CYFIP1 MEPCE SLC4A4 ARHGEF2 PITPNM3 RNMT HYCC1 PREB GNB1 ROBO1 AGO3 HSPA9 MARCKS BICD1 EIF4A1 IWS1 HEPACAM ARHGEF26 SYNM FAM117B HDGFL2 RALGAPA1 NLN LRRC47 DTD1 IARS1 NSUN2 SMARCA2 SAMD4B LSM12 SLAIN2 TARS1 AP3B2 PIN4 RASA3 LIMCH1 CTNND1 SPIN1 TMPO PGAM5 PPIL4 CKAP5 USP10 ATRX MSH6 SNCAIP YTHDF3 MTCL3 FSD1 DVL3 PPFIA2 LARP4B POLR3B EIF3I RPL7A HSD17B12 RGS12 PCM1 TRRAP TBC1D10A TBC1D10B SSRP1 MAP7D1 WNK1 UBXN6 MRTFA ATP9A VCP PSMC1 PRPF40B RPL14 MAP1S MYO5A BRD8 SMG6 RPS7 OTUD7B EFNB3 KIF2A EEF1E1 DTX3L ANAPC1 CCDC47 SMARCD1 SAMD1 DCAF7 C2CD5 TRIM25 DNAJC10 CDC23 GEMIN5 PLEKHM2 SORBS2 APC PRPF19 G6PD TACO1 FASN SELENON MARK4 PSMD1 ADGRL3 EP400 CARMIL3 HMGN5 CAMSAP3 FSD1L NUCLEOLIN SLC25A1 LEMD3 RPS23 MAPK7 ETF1 CNP MIA3 MARK1 ABL2 CMAS FNBP1L KCTD3 HSPD1 RPL23A EIF2B2 HTRA1 KARS1 DEK NACAD ORC5 TJP2 SEMA6A CFAP20 PRPF6 XRN1 XRCC5 CGGBP1 IFI16 EPB41 DNAJC21 KPNA2 PBXIP1 PHF23 AGRN PHLDB1 DNAJC8 DIDO1 STIM2 MYO1E CDC42EP4 TMEM131 C2CD2L RFX5 DNM3 USP16 RPL37A PDAP1 GATAD2B RPS5 KLHDC4 LGALS1 SEC63 JAK1 SRP68 H4C1 TERF2 CSRP2 EIF2B1 CSNK2B FMR1 ARHGAP12 RPL10A REPS1 CYFIP2 IQGAP2 GRN ADD2 SRRM2 VIM PPIA CEP170 FXR2 AP2B1 DPYSL2 EIF4H HNRNPU ELAC2 PDIA5 NAT10 NDUFA9 RPS25 FNDC3B SRPK1 NEDD4L ATP1A3 NEK1 PPP1R12A SMC3 FGD1 FARP1 ATP5F1A DDX20 RPL5 CASKIN1 DCLK1 RBM3 MSN VDAC1 CHID1 LSM8 ZCCHC3 DRG1 TMOD2 SF3B1 SYT11 ATXN2L DENR CIRBP GRK2 KIF5B AP2M1 PFKM ALDOA ATXN2 HSD17B4 KAZN MPG SNRNP70 SMARCD3 CCT3 S100A9 WWP2 ASH2L HOOK3 ARHGEF18 RUVBL2 STRBP VPS35 CDC5L NDUFV1 RUVBL1 RPL17 KANK2 RTRAF CAPZA2 METTL16 SFPQ RPN2 SMARCA5 HOOK2 JUP RPL35A PPP1CA PDZD4 DNAJC13 FAM120A DHX36 TUT4 TCF25 MCTS1 RBM14 LARS1 NOP58 DYRK1A CBLB TPP1 RPS3 RPL15 EWSR1 MAPK1 WDR11 HSPA4L CTNNB1 CORO1C PLOD1 PRKAR2A ASPH DPM1 ACIN1 PI4KA SCYL1 RNF20 TRIM3 PLRG1 PLCD3 LONP1 ARHGEF17 SRPRA RPL7 HBS1L SLC25A11 MTHFD1 CCT2 XRN2 PDS5A ZFR EIF4ENIF1 SPEG MED13 VAPA NOAZFP MOGS PATL1 AGGF1 PGAP1 ANAPC5 DNAJC1 CNST MTUS2 LEO1 WIPF2 GTPBP1 PACS1 AFDN HNRNPM ARHGAP5 CAMK2D RHOT1 LIG3 MYBBP1A IQSEC1 RPL18A AFG3L2 RIMS1 IQGAP1 SELENOS PLOD3 G3BP1 FAM120C UNK SH3BP1 LDB1 GTF2E2 METTL13 MVP RPS20 RPL10 EXOC6B SSR4 GIGYF2 MOV10 PAK4 DCTN1 EML1 MAP1B ACTL6B RPS15 PPFIA1 MEST MICAL3 DDX6 PPP1R13L SRSF3 RASAL2 SARNP RAN HSP90AA1 DDRGK1 IKBIP MDK ETFB SUGP1 DHX29 SIPA1L1 SCAPER LRP1 ANK2 CLTC UBQLN2 KHSRP GPRIN3 DRAP1 GTF3C3 KRAS NPLOC4 C2CD4C NCAM1 UBAP2L NUMA1 KIF3C RPS10 RPS29 SLC16A1 METAP2 PRPF3 ZC3H11A ZMIZ1 CBARP FLNA HNRNPUL1 CCM2 MYO9B PARD3 DPYSL3 OGFOD3 PRR36 MTIF2 ZC2HC1A EIF2S2 CEP41 NUP50 DDX42 WDR6 TUBB8 HNRNPH3 STAG1 DOCK7 SNX18 WNK2 STK39 PSPC1 CEP170B EIF2S1 GTF2F1 DGKZ PPP2R5C RPL30 VANGL2 GRB2 RCC2 IGF2BP2 UHRF2 LRRC41 NPM1 EIF3D N4BP1 DSG1 IFT88 SNU13 CCP110 SF3A3 HCN3 CDK16 PABPC4 RPS19 FLOT2 DLG5 PSMC5 DIS3 NUDT21 FNBP4 ADNP TUBB3 AKAP9 BAIAP2 FAM91A1 KIF3B ARCN1 SYNGAP1 NES PCBP2 DAB2IP RPS12 ACAD11 BLTP1 USP7 H1-10 RPS13 ANO8 EIF4E2 EGLN1 NUMBL UFL1 KRT2 DDX23 DPF2 TENM2 SIN3B EIF4G2 HMGB3 RPS18 AMER2 CAND1 SH3KBP1 ADAR KPNB1 CCDC92 ERC1 HSPA8 NDUFS3 PEX16 EEF1A2 DIAPH2 SUB1 EPS15L1 CXXC1 STK32C TMCO1 EDF1 VPS13C SRP14 PSMD2 SH3PXD2A ARHGEF40 ANAPC4 TSG101 PHB2 ILF3 SIPA1 HYOU1 AGAP1 SPECC1 RBM10 CHD8 INPP4A RPL28 TRIP4 RPL3 HNRNPDL ERCC3 HSP90AB1 PPP1CB PCDH1 RAPGEF4 G3BP2 ZC3H4 TMEM33 DDX5 AFAP1 EEFSEC RPL23 ARHGAP23 MYH9 WARS2 LANCL2 SRGAP2 MYL6 MBD3 DLG1 ACOT9 RPL12 KIF1B RPS17 MED24 ZMYM3 EIF2AK2 SCRIB SMARCC2 RABL6 AP2A1 CNOT10 UPF1 BYSL SYNJ2 RPS11 ANKZF1 SMARCE1 NPAS3 SH3D19 KPRP MAZ MAP4 PPIB BRD2 BRD3 KDM1A DNM1 SERBP1 ABCD3 NONO RPS16 OSBPL3 AIMP1 PAM16 MANF PTK2 DARS1 UACA CCNK SNRNP40 HDLBP ARID1A PYM1 RPS3A KATNAL1 NCKAP5L KPLCE SLC25A3 LMOD1 RDX PARP9 SNRPE CFL1 ALDH3A2 HACD3 EIF2B3 FMN2 GAP43 LDHB PDCD4 ERCC4 CHMP5 CDC42BPA SGPL1 RFTN1 HECTD4 EEF1B2 MORC2 POLR3C GNAS TUFM S100A8 RCC1 MTCH1 ARMCX2 TIAM1 CKAP4 DHX40 LRRC59 SRSF5 AMPD2 GTF3C4 PPP1R9A PUF60 TUBGCP3 KATNB1 BASP1 CUTC CTNNA1 GOLGA2 ABCF2 JAKMIP2 API5 MTCL2 HCFC1 RPL4 TSR1 RICTOR CAMSAP1 RPL18 GNA12 YWHAQ ARNT2 UFD1 SNRPD1 TMA7 EML2 CRTC1 MAGT1 TPPP SUN2 OSBPL8 DDX18 CDC27 ANK3 GATAD2A DIP2B TP53BP1 AEBP1 SLC4A10 GOLM1 MICALL1 DPY19L1 NDUFS5 NEFL PDCD6 HNRNPA0 SRRT DHX30 KLC2 KRIT1 TLN1 PSIP1 NRDE2 SOWAHC ZNF787 CTTN EXOSC10 LLGL1 PAIP1 SPTBN2 RNF40 EEF2 SERPINH1 DDX54 HSPA5 NAV3 PCLO EPB41L2 EIF3B SMG8 ERC2 UBTF LARP4 STRAP MCM4 CRMP1 SF1 NCBP1 U2AF2 CALD1 RPL35 OPHN1 BRI3BP SPIRE1 REEP2 SEC61B DPYSL5 CTR9 TTN PAWR FAM169A SART3 SIN3A SLC39A6 RPLP2 CTNNA2 SEC61A1

Column: mmc7.xlsx-LFQ_PEG10_top_35_interactors-Gene_names
Caption: 1 and Ab 2, 13 of which were tightly co-regulated with PEG10 (Figure 4A; **Table S6**)  Table S6. PEG10 IP-MS data, related to Figure 4
Genes (34): ATXN10 HNRNPAB ATXN2 EPB41 TECR PRMT1 RABL6 ACAD11 SCCPDH NONO PTBP1 SYNGAP1 TRIM24 SUB1 AGAP2 WIPF2 TCAF1 ANO8 SEMA6A BRD3 SFPQ SMOC1 AP3D1 KIDINS220 ATXN2L MAP6 SRGAP1 RBM14 RNMT RBM25 PEG10 PSPC1 UPF1 CASKIN1
